Paper: PMC12470147
Gene lists read by software from the paper's tables and supplementary files (Rummagene). Names were converted to human gene symbols, whatever the organism studied; row order is not kept.

Column: ijms-26-09123.nxml-Table_1-Protein
Genes (7): APOBEC3G, GBP5, IDO1, IRF1, ISG15, SAMHD1, TRIM56
